Gene lists read by software from the paper's tables and supplementary files (Rummagene). Names were converted to human gene symbols, whatever the organism studied; row order is not kept.

Genes (7): KRT3 C3 C4A C2 KRT4 KRT5 KRT1
Column: elife-41814-fig1-data1.xlsx-Pln_NCX1-Sample_Name
Caption: qPCR data for Figure 1D

Paper: PMC6428569
